Paper: PMC6815957 (part 1 of 6)
Source: Rummagene, which extracts columns of genes from supplementary tables. Genes are given as human symbols even where the study used another organism, and not in the table's order.

Column: thnov09p6856s2.xlsx-Table_S2-Table_S2_Seventy-eight_genes_in_target_sequencing
Caption: Supplementary tables  Click here for additional data file
Genes (76): ACVR1B ACVR2A AMER1 APC ARID1A ATM ATP10A AXIN2 BCL9L BRAF CASP8 CDC27 CHD4 CTCF CTDSP2 CTNNB1 DKK1 DKK2 DKK3 DKK4 DNAH9 EDNRB ERBB2 ERBB3 FBXW7 FZD10 FZD3 GPC6 IGF1R IGF2 IRS2 KLF5 KRAS LRP5 MAP7 MAST4 MGAT3 MIER3 MLH1 MLH3 MSH2 MSH3 MSH6 MUC17 MYC MYO1B NRAS PCLO PIK3CA PIK3R1 PMS2 PTEN PTPN12 RB1CC1 RBM10 SCN5A SMAD2 SMAD3 SMAD4 SOX9 TCERG1 TCF7L2 TCHH TET2 TET3 TGFBR1 TGFBR2 TP53 TTN WNT1 WNT2 WNT3 WNT3A WNT4 WNT5A ZFP36L2

Column: thnov09p6856s2.xlsx-Table_S10-Unnamed_6
Caption: Supplementary tables  Click here for additional data file
Genes (291): ABRA ADAM18 ADAM2 ADAM32 ADAM9 ADGRA2 ADHFE1 ADRB3 ALKAL1 ANGPT1 ANK1 ANKRD46 AP3M2 ARFGEF1 ARMC1 ASH2L ASPH ATP6V0D2 ATP6V1C1 ATP6V1H AZIN1 BAALC BAG4 BHLHE22 BPNT2 BRF2 C8orf34 C8orf44-SGK3 CA1 CA13 CA2 CA3 CA8 CALB1 CCNE2 CDH17 CEBPD CFAP418 CHCHD7 CHD7 CHMP4C CHRNA6 CHRNB3 CIBAR1 CLVS1 CLXN CNBD1 CNGB3 COPS5 COX6C CPA6 CPNE3 CPQ CRH CRISPLD1 CSPP1 CTHRC1 CYP7A1 CYP7B1 DCAF13 DCAF4L2 DCSTAMP DDHD2 DECR1 DKK4 DNAJC5B DPY19L4 DPYS DUSP26 E2F5 EBAG9 EIF3E EIF4EBP1 ELOC EMC2 ENY2 ERICH5 ERLIN2 ESRP1 EYA1 FABP12 FABP4 FABP5 FABP9 FAM110B FBXO43 FGFR1 FNTA FSBP FZD6 GDAP1 GDF6 GEM GGH GINS4 GOLGA7 GOT1L1 GPAT4 GRHL2 HEY1 HGSNAT HNF4G HOOK3 HTRA4 IDO1 IDO2 IKBKB IL7 IMPA1 INTS8 JPH1 KAT6A KCNB2 KCNS2 KCNU1 KCNV1 KLF10 LACTB2 LAPTM4B LETM2 LRP12 LRRC69 LRRCC1 LSM1 LY96 LYN LYPLA1 MAK16 MATN2 MCM4 MCMDC2 MMP16 MOS MRPL15 MRPS28 MSC MTDH MTERF3 MTFR1 MYBL1 NBN NCALD NCOA2 NDUFAF6 NECAB1 NIPAL2 NKAIN3 NKX6-3 NPBWR1 NSD3 NSMAF NUDCD1 ODF1 OPRK1 OSGIN2 OSR2 OTUD6B OXR1 PABPC1 PAG1 PCMTD1 PDE7A PDP1 PENK PEX2 PI15 PIP4P2 PKHD1L1 PKIA PLAG1 PLAT PLEKHA2 PLEKHF2 PLPBP PLPP5 PMP2 POFUT3 POLB POLR2K POMK POP1 POTEA PPDPFL PPP1R42 PRDM14 PREX2 PRKDC PSKH2 PTDSS1 PXDNL RAB11FIP1 RAB2A RAD54B RALYL RB1CC1 RBIS RBM12B RDH10 RGS20 RGS22 RIDA RIMS2 RIPK2 RMDN1 RNF122 RNF170 RNF19A RP1 RPL30 RPL7 RPS20 RRM2B RRS1 RSPO2 RUNX1T1 SBSPON SDC2 SDCBP SDR16C5 SFRP1 SGK3 SLC10A5 SLC20A2 SLC25A32 SLC26A7 SLC7A13 SLCO5A1 SMIM19 SNAI2 SNTG1 SNX16 SNX31 SOX17 SPAG1 SPIDR ST18 STAR STAU2 STK3 STMN2 SULF1 SYBU TACC1 TCEA1 TCF24 TCIM TERF1 TGS1 THAP1 TM2D2 TMEM64 TMEM67 TMEM68 TMEM70 TMEM74 TOX TP53INP1 TPD52 TRAM1 TRHR TRIM55 TRIQK TRPA1 TSPYL5 TTI2 TTPA UBE2V2 UBE2W UBR5 UBXN2B UNC5D UQCRB VCPIP1 VDAC3 VIRMA VPS13B VXN WWP1 XKR4 XKR9 YTHDF3 YWHAZ ZBTB10 ZC2HC1A ZFAND1 ZFHX4 ZFPM2 ZMAT4 ZNF703 ZNF704 ZNF706

Column: thnov09p6856s2.xlsx-Table_S10-Unnamed_12
Caption: Supplementary tables  Click here for additional data file
Genes (312): ACP7 ACTMAP ACTN4 AKT2 ALKBH6 ANKRD27 APLP1 ARHGAP33 ARHGEF1 ATP1A3 ATP4A AXL B3GNT8 B9D2 BCAM BCKDHA BCL3 BLVRB C19orf12 C19orf33 C19orf47 CADM4 CAPN12 CAPNS1 CATSPERG CBLC CCDC97 CCNE1 CCNP CD177 CD22 CD79A CEACAM1 CEACAM16 CEACAM19 CEACAM20 CEACAM21 CEACAM3 CEACAM4 CEACAM5 CEACAM6 CEACAM7 CEACAM8 CEBPA CEBPG CEP89 CHST8 CIC CLC CLIP3 CNFN COQ8B COX6B1 COX7A1 CXCL17 CYP2A13 CYP2A6 CYP2A7 CYP2B6 CYP2F1 CYP2S1 DEDD2 DLL3 DMAC2 DMKN DMRTC2 DPF1 DPY19L3 DYRK1B ECH1 EGLN2 EID2 EID2B EIF3K ERF ERICH4 ETHE1 ETV2 EXOSC5 FAAP24 FAM187B FBL FBXO17 FBXO27 FCGBP FFAR1 FFAR2 FFAR3 FXYD1 FXYD3 FXYD5 FXYD7 GAPDHS GARRE1 GGN GMFG GPATCH1 GPI GRAMD1A GRIK5 GSK3A HAMP HAUS5 HCST HIPK4 HNRNPL HNRNPUL1 HPN HSPB6 IFNL1 IFNL2 IFNL3 IGFLR1 IGSF23 IRGC IRGQ ITPKC KCNK6 KCNN4 KCTD15 KIRREL2 KRTDAP LEUTX LGALS13 LGALS14 LGALS16 LGALS4 LGALS7 LGALS7B LGI4 LIN37 LIPE LRFN1 LRFN3 LRP3 LSM14A LSR LTBP4 LYPD3 LYPD4 LYPD5 MAG MAP3K10 MAP4K1 MED29 MEGF8 MIA MRPS12 NCCRP1 NFKBIB NFKBID NPHS1 NUDT19 NUMBL PAF1 PAFAH1B3 PAK4 PDCD2L PDCD5 PEPD PHLDB3 PLAUR PLD3 PLEKHF1 PLEKHG2 POLR2I POP4 POU2F2 PPP1R14A PRODH2 PROSER3 PRR19 PRX PSENEN PSG1 PSG11 PSG2 PSG3 PSG4 PSG5 PSG6 PSG7 PSG8 PSG9 PSMC4 PSMD8 PVR RAB4B RABAC1 RASGRP4 RBM42 RGS9BP RHPN2 RINL RPS16 RPS19 RYR1 SAMD4B SARS2 SBSN SCGB2B2 SCN1B SDHAF1 SELENOV SERTAD1 SERTAD3 SHKBP1 SIPA1L3 SIRT2 SLC7A10 SLC7A9 SMG9 SNRPA SPINT2 SPRED3 SPTBN4 SRRM5 SUPT5H SYCN SYNE4 TBCB TDRD12 TEX101 TGFB1 THAP8 TIMM50 TMEM145 TMEM147 TMEM91 TSHZ3 TSLIG3C TTC9B TYROBP U2AF1L4 UBA2 UPK1A UQCRFS1 URI1 USF2 VSTM2B WDR62 WDR87 WDR88 WTIP XRCC1 YIF1B ZBTB32 ZFP14 ZFP30 ZFP36 ZFP82 ZNF112 ZNF146 ZNF155 ZNF180 ZNF181 ZNF221 ZNF222 ZNF223 ZNF224 ZNF225 ZNF226 ZNF227 ZNF229 ZNF230 ZNF233 ZNF234 ZNF235 ZNF260 ZNF283 ZNF284 ZNF285 ZNF30 ZNF302 ZNF345 ZNF382 ZNF383 ZNF404 ZNF420 ZNF428 ZNF45 ZNF461 ZNF507 ZNF526 ZNF527 ZNF529 ZNF536 ZNF540 ZNF546 ZNF565 ZNF566 ZNF567 ZNF568 ZNF569 ZNF570 ZNF571 ZNF573 ZNF574 ZNF575 ZNF576 ZNF585A ZNF585B ZNF599 ZNF607 ZNF780A ZNF780B ZNF790 ZNF792 ZNF793 ZNF829 ZNF850 ZNF875

Column: thnov09p6856s2.xlsx-Table_S10-Unnamed_13
Caption: Supplementary tables  Click here for additional data file
Genes (13): COG6 ELF1 FOXO1 FREM2 KBTBD6 LHFPL6 MRPS31 NHLRC3 PROSER1 SLC25A15 STOML3 TTL WBP4

Column: thnov09p6856s2.xlsx-Table_S11-Unnamed_3
Caption: Supplementary tables  Click here for additional data file
Genes (30): RPSA2 ZNF100 ZNF208 ZNF253 ZNF257 ZNF429 ZNF43 ZNF430 ZNF431 ZNF486 ZNF492 ZNF493 ZNF626 ZNF675 ZNF676 ZNF681 ZNF682 ZNF708 ZNF714 ZNF724 ZNF726 ZNF729 ZNF737 ZNF738 ZNF85 ZNF90 ZNF91 ZNF93 ZNF98 ZNF99

Column: thnov09p6856s2.xlsx-Table_S11-Unnamed_5
Caption: Supplementary tables  Click here for additional data file
Genes (14): LRRC38 PRAMEF13 PRAMEF14 PRAMEF15 PRAMEF17 PRAMEF18 PRAMEF19 PRAMEF20 PRAMEF22 PRAMEF5 PRAMEF6 PRAMEF7 PRAMEF8 PRAMEF9

Column: thnov09p6856s2.xlsx-Table_S11-Unnamed_10
Caption: Supplementary tables  Click here for additional data file
Genes (8): ANO1 CTTN FADD FGF19 FGF3 FGF4 LTO1 PPFIA1

Column: thnov09p6856s2.xlsx-Table_S11-Unnamed_11
Caption: Supplementary tables  Click here for additional data file
Genes (5): AMPD1 CSDE1 NRAS SIKE1 SYCP1

Column: thnov09p6856s2.xlsx-Table_S11-Unnamed_13
Caption: Supplementary tables  Click here for additional data file
Genes (61): ADNP2 ATP9B BCL2 C18orf63 CBLN2 CCBE1 CCDC102B CD226 CDH19 CDH20 CDH7 CNDP1 CNDP2 CTDP1 CYB5A DIPK1C DOK6 DSEL FBXO15 GALR1 HMSD HSBP1L1 KCNG2 KDSR MBP MC4R NETO1 NFATC1 PARD6G PHLPP1 PIGN PMAIP1 PTGR3 RBFA RELCH RNF152 RTTN SALL3 SERPINB10 SERPINB11 SERPINB12 SERPINB13 SERPINB2 SERPINB3 SERPINB4 SERPINB5 SERPINB7 SERPINB8 SLC66A2 SMIM21 SOCS6 TIMM21 TMX3 TNFRSF11A TSHZ1 TXNL4A VPS4B ZCCHC2 ZNF236 ZNF407 ZNF516

Column: thnov09p6856s2.xlsx-Table_S11-Unnamed_15
Caption: Supplementary tables  Click here for additional data file
Genes (8): DUSP26 MAK16 NRG1 POFUT3 RNF122 TTI2 UNC5D WRN

Column: thnov09p6856s2.xlsx-Table_S11-Unnamed_16
Caption: Supplementary tables  Click here for additional data file
Genes (12): ANKRD29 CABYR HRH4 IMPACT KCTD1 LAMA3 OSBPL1A PSMA8 SS18 TAF4B TTC39C ZNF521

Column: thnov09p6856s2.xlsx-Table_S11-Unnamed_20
Caption: Supplementary tables  Click here for additional data file
Genes (99): ABHD14A ABHD14A-ACY1 ABHD14B ACY1 ALAS1 AMIGO3 AMT APEH ARIH2 BAP1 BSN C3orf18 C3orf62 CACNA2D2 CAMKV CCDC71 CDHR4 CISH CYB561D2 DAG1 DALRD3 DCAF1 DNAH1 DOCK3 DUSP7 GLYCTK GMPPB GNAI2 GNAT1 GPR62 GPX1 GRM2 HEMK1 HYAL1 HYAL2 HYAL3 IFRD2 IHO1 IMPDH2 INKA1 IP6K1 IP6K2 IQCF1 IQCF2 IQCF3 IQCF5 IQCF6 KLHDC8B LAMB2 LSMEM2 MANF MAPKAPK3 MON1A MST1 MST1R NCKIPSD NDUFAF3 NICN1 NISCH NPRL2 NT5DC2 P4HTM PARP3 PCBP4 PHF7 POC1A PPM1M PRKAR2A QRICH1 RAD54L2 RASSF1 RBM15B RBM5 RBM6 RHOA RNF123 RPL29 RRP9 SEMA3B SEMA3F SEMA3G SLC25A20 SLC38A3 STAB1 TCTA TEX264 TLR9 TMEM115 TNNC1 TRAIP TUSC2 TWF2 UBA7 UQCC5 USP19 USP4 WDR6 WDR82 ZMYND10

Column: thnov09p6856s2.xlsx-Table_S11-Unnamed_22
Caption: Supplementary tables  Click here for additional data file
Genes (9): H1-3 H2AC8 H2BC9 H3C6 H3C7 H3C8 H4C6 H4C7 H4C8

Column: thnov09p6856s2.xlsx-Table_S11-Unnamed_23
Caption: Supplementary tables  Click here for additional data file
Genes (20): ARF1 C1orf35 GJC2 GUK1 H2AC25 H2BC26 H3-4 IBA57 JMJD4 MRPL55 OBSCN PRSS38 RAB4A RHOU RNF187 SNAP47 TRIM11 TRIM17 WNT3A WNT9A

Column: thnov09p6856s2.xlsx-Table_S11-Unnamed_24
Caption: Supplementary tables  Click here for additional data file
Genes (101): ABLIM2 ACOX3 ADD1 ADRA2C AFAP1 ASPNAT ATP5ME BLOC1S4 BOD1L1 CFAP184 CLNK CPEB2 CPLX1 CPZ CRMP1 CTBP1 CYTL1 DEFB131A DGKQ DOK7 DRD5 EVC EVC2 FAM193A FAM53A FGFR3 FGFRL1 GAK GPR78 GRK4 GRPEL1 HAUS3 HGFAC HMX1 HS3ST1 HTRA3 HTT IDUA JAKMIP1 KIAA0232 LETM1 LRPAP1 LYAR MAEA MAN2B2 MRFAP1 MRFAP1L1 MSANTD1 MSX1 MXD4 MYL5 NELFA NICOL1 NKX3-2 NOP14 NSD2 NSG1 OTOP1 PCGF3 PDE6B PIGG POLN PPP2R2C PSAPL1 RAB28 RGS12 RNF212 RNF4 S100P SH3BP2 SH3TC1 SLBP SLC26A1 SLC2A9 SLC49A3 SLC75A1 SORCS2 SPON2 STK32B STX18 TACC3 TADA2B TBC1D14 TMEM128 TMEM129 TMEM175 TNIP2 TRMT44 USP17L2 USP17L5 UVSSA WDR1 WFS1 ZBTB49 ZFYVE28 ZNF141 ZNF518B ZNF595 ZNF718 ZNF721 ZNF732

Column: thnov09p6856s2.xlsx-Table_S11-Unnamed_25
Caption: Supplementary tables  Click here for additional data file
Genes (7): ASPA OR1E1 OR1E2 OR3A1 OR3A2 OR3A3 SPATA22

Column: thnov09p6856s2.xlsx-Table_S11-Unnamed_26
Caption: Supplementary tables  Click here for additional data file
Genes (44): ACAP3 AGRN ANKRD65 ATAD3A ATAD3B ATAD3C AURKAIP1 B3GALT6 C1QTNF12 C1orf159 CCNL2 CPTP DVL1 FNDC10 HES4 INTS11 ISG15 KLHL17 MIB2 MMP23B MRPL20 MXRA8 NOC2L OR4F16 OR4F29 OR4F3 OR4F5 PERM1 PLEKHN1 PUSL1 RNF223 SAMD11 SCNN1D SDF4 SLC35E2B SSU72 TAS1R3 TMEM240 TMEM278 TNFRSF18 TNFRSF4 TTLL10 UBE2J2 VWA1

Column: thnov09p6856s2.xlsx-Table_S11-Unnamed_30
Caption: Supplementary tables  Click here for additional data file
Genes (123): ABCA2 ABO ADAMTS13 ADAMTSL2 AGPAT2 AJM1 AK8 ANAPC2 ARRDC1 BARHL1 BRD3 BRD3OS C8G CACFD1 CACNA1B CAMSAP1 CARD9 CCDC183 CEL CFAP77 CIMIP2A CLIC3 COL5A1 CYSRT1 DBH DDX31 DIPK1B DNLZ DPH7 DPP7 EDF1 EGFL7 EHMT1 ENTPD2 ENTPD8 ENTR1 EXD3 FAM163B FBXW5 FCN1 FCN2 FUT7 GBGT1 GFI1B GLT6D1 GPSM1 GRIN1 GTF3C4 GTF3C5 INPP5E KCNT1 LCN1 LCN10 LCN12 LCN15 LCN6 LCN8 LCN9 LCNL1 LHX3 LRRC26 MAMDC4 MAN1B1 MED22 MRPL41 MRPS2 MYMK NACC2 NDOR1 NELFB NOTCH1 NOXA1 NPDC1 NRARP NSMF OBP2A OBP2B OLFM1 PAEP PAXX PHPT1 PIERCE1 PMPCA PNPLA7 PPP1R26 PTGDS QSOX2 RABL6 RALGDS REXO4 RNF208 RNF224 RPL7A RXRA SAPCD2 SARDH SEC16A SLC2A6 SLC34A3 SNAPC4 SOHLH1 SPACA9 SSNA1 STKLD1 STPG3 SURF1 SURF2 SURF4 SURF6 TMEM141 TMEM203 TMEM250 TOR4A TPRN TRAF2 TSC1 TTF1 TUBB4B UAP1L1 UBAC1 VAV2 WDR5 ZMYND19

Column: thnov09p6856s2.xlsx-Table_S11-Unnamed_31
Caption: Supplementary tables  Click here for additional data file
Genes (15): AGXT ANKMY1 AQP12A AQP12B CAPN10 COPS9 DUSP28 GPC1 GPR35 KIF1A MAB21L4 OR6B3 OTOS PRR21 RNPEPL1

Column: thnov09p6856s2.xlsx-Table_S11-Unnamed_33
Caption: Supplementary tables  Click here for additional data file
Genes (9): CEBPA CEBPG FAAP24 GPATCH1 LRP3 PEPD RHPN2 SLC7A10 WDR88

Column: thnov09p6856s2.xlsx-Table_S11-Unnamed_34
Caption: Supplementary tables  Click here for additional data file
Genes (9): CCNO CDC20B ESM1 GPX8 GZMA GZMK HSPB3 MCIDAS SNX18

Column: thnov09p6856s2.xlsx-Table_S11-Unnamed_35
Caption: Supplementary tables  Click here for additional data file
Genes (8): AMMECR1L GPR17 IWS1 LIMS2 MYO7B POLR2D SFT2D3 WDR33

Column: thnov09p6856s2.xlsx-Table_S11-Unnamed_41
Caption: Supplementary tables  Click here for additional data file
Genes (7): DHRS7B KCNJ12 KCNJ18 MAP2K3 NATD1 TMEM11 USP22

Column: thnov09p6856s2.xlsx-Table_S11-Unnamed_45
Caption: Supplementary tables  Click here for additional data file
Genes (157): ACSL6 ADAMTS19 ADGRV1 AFF4 ALDH7A1 AP3S1 APC ARB2A ARRDC3 ARSK ATG12 C5orf15 C5orf24 C5orf63 CAMK4 CAMLG CAST CATSPER3 CCDC112 CCNI2 CDC42SE2 CDKL3 CDO1 CEP120 CHD1 CHSY3 COMMD10 CSF2 CSNK1G3 CTXN3 CXCL14 DCANP1 DCP2 DDX46 DMXL1 DTWD2 EFNA5 ELL2 EPB41L4A ERAP1 ERAP2 FAM170A FAM174A FAM81B FBN2 FBXL17 FEM1C FER FNIP1 FSTL4 FTMT GDF9 GIN1 GLRX GPR150 GRAMD2B HINT1 HSD17B4 HSPA4 IL13 IL3 IL4 IL5 IL9 IRF1 ISOC1 JADE2 KCNN2 KIAA0825 KIF3A LEAP2 LECT2 LIX1 LMNB1 LNPEP LOX LVRN LYRM7 MACIR MACROH2A1 MAN2A1 MCC MCTP1 MEGF10 NEUROG1 NR2F1 NREP NUDT12 P4HA2 PAM PCBD2 PCSK1 PDLIM4 PGGT1B PHAX PITX1 PJA2 POU5F2 PPIC PPIP5K2 PPP2CA PRDM6 PRR16 PRRC1 RAD50 RAPGEF6 REEP5 RFESD RGMB RHOBTB3 RIOK2 SAR1B SEC24A SEMA6A SEPTIN8 SHROOM1 SKIC3 SKP1 SLC12A2 SLC22A4 SLC22A5 SLC25A46 SLC25A48 SLC27A6 SLCO4C1 SLCO6A1 SLF1 SNCAIP SNX2 SNX24 SOWAHA SPATA9 SPMIP10 SRFBP1 SRP19 ST8SIA4 STARD4 TCF7 TICAM2 TIFAB TMED7 TMED7-TICAM2 TMEM232 TNFAIP8 TRIM36 TSLP TSSK1B TXNDC15 UBE2B UQCRQ VDAC1 WDR36 XTBD1 YTHDC2 ZCCHC10 ZNF474 ZNF608

Column: thnov09p6856s2.xlsx-Table_S11-Unnamed_47
Caption: Supplementary tables  Click here for additional data file
Genes (42): AKAP10 ALDH3A1 ALDH3A2 ALKBH5 ATPAF2 B9D1 DRC3 DRG2 EPN2 EVPLL FBXW10 FLII FOXO3B GID4 GRAP GRAPL LGALS9C LLGL1 MAPK7 MED9 MFAP4 MIEF2 MYO15A NT5M PEMT PRPSAP2 RAI1 RASD1 RNF112 SACK1G SHMT1 SLC47A1 SLC47A2 SLC5A10 SMCR8 SPECC1 SREBF1 TBC1D28 TOM1L2 TOP3A TVP23B ULK2

Column: thnov09p6856s2.xlsx-Table_S11-Unnamed_48
Caption: Supplementary tables  Click here for additional data file
Genes (8): CST1 CST2 CST3 CST4 CST5 CST9 CST9L GGTLC1

Column: thnov09p6856s2.xlsx-Table_S11-Unnamed_49
Caption: Supplementary tables  Click here for additional data file
Genes (5): FOXL2 FOXL2NB PRR23A PRR23B PRR23C

Column: thnov09p6856s2.xlsx-Table_S11-Unnamed_50
Caption: Supplementary tables  Click here for additional data file
Genes (108): ACSM6 ACTA2 ADIRF ALDH18A1 ANKRD1 ANKRD2 ANKRD22 ARHGAP19 ATAD1 AVPI1 BLNK BTAF1 C10orf62 CC2D2B CCNJ CEP55 CH25H CNNM1 CPEB3 CRTAC1 CYP26A1 CYP26C1 CYP2C18 CYP2C19 CYP2C8 CYP2C9 DNTT ENTPD1 EXOC6 EXOSC1 FAM25A FAS FFAR4 FGFBP3 FRA10AC1 FRAT1 FRAT2 GLUD1 GOLGA7B HECTD2 HELLS HHEX HOGA1 HPS1 HPSE2 HTR7 IDE IFIT1 IFIT1B IFIT2 IFIT3 IFIT5 KIF11 KIF20B KLLN LCOR LGI1 LIPA LIPF LIPJ LIPK LIPM LIPN LOXL4 MARVELD1 MINPP1 MMRN2 MMS19 MORN4 MYOF NOC3L NUTM2A NUTM2D OPALIN PANK1 PAPSS2 PCGF5 PDE6C PDLIM1 PGAM1 PI4K2A PIK3AP1 PLCE1 PPP1R3C PTEN PYROXD2 R3HCC1L RBP4 RNLS RPP30 RRP12 SFRP5 SHLD2 SLC16A12 SLC35G1 SLIT1 SNCG SORBS1 STAMBPL1 TBC1D12 TCTN3 TLL2 TM9SF3 TNKS2 UBTD1 ZDHHC16 ZFYVE27 ZNF518A

Column: thnov09p6856s2.xlsx-Table_S11-Unnamed_51
Caption: Supplementary tables  Click here for additional data file
Genes (192): ACADVL ACAP1 ADORA2B ADPRM AIPL1 ALKBH5 ALOX12 ALOX12B ALOX15B ALOXE3 ARHGAP44 ARHGEF15 ASGR1 ASGR2 ATP1B2 ATPAF2 AURKB BACC1 BCL6B BORCS6 C17orf100 C1QBP CCDC144A CCDC42 CD68 CDRT15 CDRT4 CENPV CFAP52 CHD3 CHRNB1 CLDN7 CLEC10A CNTROB COPS3 COX10 CTC1 CTDNEP1 CYB5D1 DERL2 DHRS7C DHX33 DLG4 DNAH2 DNAH9 DRC3 DRG2 DVL2 EFNB3 EIF4A1 EIF5A ELAC2 ELP5 EVPLL FBXO39 FBXW10 FBXW10B FGF11 FLCN FLII FOXO3B FXR2 GABARAP GAS7 GID4 GLP2R GPS2 GUCY2D HES7 HS3ST3A1 HS3ST3B1 KCNAB3 KCTD11 KDM6B KIAA0753 KRABD2 LGALS9C LLGL1 LOC728392 LRRC75A MAP2K4 MED31 MED9 MFSD6L MIEF2 MIS12 MPDU1 MPRIP MYH1 MYH10 MYH13 MYH2 MYH3 MYH4 MYH8 MYO15A MYOCD NAA38 NCOR1 NDEL1 NEURL4 NLGN2 NLRP1 NT5M NTN1 NUP88 ODF4 PEMT PER1 PFAS PHF23 PIGL PIK3R5 PIK3R6 PIMREG PIRT PITPNM3 PLD6 PLSCR3 PMP22 POLR2A PRPSAP2 RABEP1 RAI1 RANGRF RASD1 RCVRN RNASEK RNF222 RPAIN RPL26 SAT2 SCIMP SCO1 SENP3 SHBG SHISA6 SHMT1 SLC13A5 SLC16A11 SLC16A13 SLC25A35 SLC2A4 SLC35G6 SMCR8 SOX15 SPDYE4 SPEM1 SPEM2 SREBF1 STX8 TBC1D26 TBC1D28 TEKT1 TEKT3 TMEM102 TMEM107 TMEM220 TMEM256 TMEM88 TMEM95 TNFRSF13B TNFSF12 TNFSF12-TNFSF13 TNFSF13 TNK1 TOM1L2 TOP3A TP53 TRAPPC1 TRIM16 TRPV2 TTC19 TVP23B TVP23C-CDRT4 TXNDC17 UBB USP43 USP6 VAMP2 WRAP53 WSCD1 XAF1 YBX2 ZBTB4 ZNF18 ZNF232 ZNF286A ZNF287 ZNF594 ZNF624 ZSWIM7

Column: thnov09p6856s2.xlsx-Table_S11-Unnamed_54
Caption: Supplementary tables  Click here for additional data file
Genes (125): ACKR3 AGAP1 AGFG1 AGXT ALPG ALPI ALPP ANKMY1 ANO7 AQP12A AQP12B ARL4C ARMC9 ASB1 ASB18 ATG16L1 ATG4B B3GNT7 BOK C2orf72 CAB39 CAPN10 CCL20 CHRND CHRNG COL6A3 COPS7B COPS8 COPS9 D2HGDH DAW1 DGKD DIS3L2 DNER DRC11 DTYMK DUSP28 ECEL1 EFHD1 EIF4E2 ESPNL FARP2 FBXO36 GAL3ST2 GBX2 GIGYF2 GPC1 GPR35 GPR55 HDAC4 HDLBP HES6 HJURP HTR2B IFT54 ILKAP ING5 INPP5D ITM2C KCNJ13 KIF1A KLHL30 LRRFIP1 MAB21L4 MFF MLPH MTERF4 NDUFA10 NEU2 NEU4 NGEF NMUR1 NPPC NUCLEOLIN OR6B2 OR6B3 OTOS PASK PDCD1 PDE6D PER2 PID1 PPP1R7 PRLH PRR21 PRSS56 PSMD1 PTMA RAB17 RAMP1 RBM44 RNPEPL1 SAG SCLY SH3BP4 SLC16A14 SLC19A3 SNED1 SNORC SP100 SP110 SP140 SP140L SPATA3 SPHKAP SPP2 STK25 TEX44 THAP4 TIGD1 TM4SF20 TRIP12 TRPM8 TWIST2 UBE2F UGT1A1 UGT1A10 UGT1A3 UGT1A4 UGT1A5 UGT1A6 UGT1A7 UGT1A8 UGT1A9 USP40

Column: thnov09p6856s2.xlsx-Table_S11-Unnamed_55; thnov09p6856s2.xlsx-Table_S14-Unnamed_233
Caption: Supplementary tables  Click here for additional data file
Genes (1182): AAK1 AAMP ABCA12 ABCB11 ABCB6 ABCG5 ABCG8 ABHD1 ABI2 ACADL ACKR3 ACMSD ACOXL ACP1 ACSL3 ACTG2 ACTR1B ACTR2 ACTR3 ACVR1 ACVR1C ACVR2A ACYP2 ADAM17 ADAM23 ADCY3 ADD2 ADGRF3 ADI1 ADRA2B AFF3 AFTPH AGAP1 AGBL5 AGFG1 AGPS AGXT AKAP19 ALK ALKAL2 ALLC ALMS1 ALPG ALPI ALPP ALS2 AMER3 AMMECR1L ANAPC1 ANKAR ANKMY1 ANKRD23 ANKRD30BL ANKRD36 ANKRD36B ANKRD39 ANKRD44 ANKRD53 ANKZF1 ANO7 ANTXR1 ANXA4 AOX1 AP1S3 APLF APOB AQP12A AQP12B ARHGAP15 ARHGAP25 ARHGEF33 ARHGEF4 ARID5A ARL4C ARL5A ARL6IP6 ARMC9 ARPC2 ASAP2 ASB1 ASB18 ASB3 ASIC4 ASNSD1 ASPRV1 ASTL ASXL2 ATAD2B ATF2 ATG16L1 ATG4B ATG9A ATIC ATL2 ATOH8 ATP5MC3 ATP6V1B1 ATP6V1C2 ATP6V1E2 ATRAID AUP1 B3GALT1 B3GNT2 B3GNT7 BABAM2 BARD1 BAZ2B BBS5 BCL11A BCL2L11 BCS1L BIN1 BIRC6 BMP10 BMPR2 BOK BOLA3 BOLL BUB1 BZW1 C1D C1QL2 C2orf15 C2orf42 C2orf66 C2orf68 C2orf69 C2orf72 C2orf76 C2orf78 C2orf80 C2orf81 CAB39 CACNB4 CAD CALCRL CALM2 CAMKMT CAPG CAPN10 CAPN13 CAPN14 CARF CASP10 CASP8 CATIP CATSPERT CAVIN2 CCDC121 CCDC138 CCDC141 CCDC142 CCDC148 CCDC150 CCDC74A CCDC74B CCDC85A CCDC88A CCDC93 CCL20 CCNT2 CCNYL1 CCT4 CCT7 CD207 CD28 CD302 CD8A CD8B CDC42EP3 CDCA7 CDK15 CDK5R2 CDKL4 CEBPZ CENPA CENPO CEP68 CERKL CERS6 CFAP210 CFAP221 CFAP36 CFAP65 CFC1 CFC1B CFLAR CGREF1 CHAC2 CHCHD5 CHMP3 CHN1 CHPF CHRNA1 CHRND CHRNG CHST10 CIAO1 CIB4 CIMIP2C CIMIP5 CIMIP6 CIRSR CKAP2L CLASP1 CLEC4F CLHC1 CLIP4 CLK1 CMKLR2 CMPK2 CNGA3 CNNM3 CNNM4 CNOT11 CNOT9 CNPPD1 CNRIP1 CNTNAP5 COA5 COBLL1 COL3A1 COL4A3 COL4A4 COL5A2 COL6A3 COLEC11 COMMD1 COPS7B COPS8 COPS9 COQ10B COX5B COX7A2L CPO CPS1 CPSF3 CRACDL CREB1 CREG2 CRIM1 CRIPT CRYBA2 CRYGA CRYGB CRYGC CRYGD CSRNP3 CTDSP1 CTLA4 CTNNA2 CUL3 CWC22 CXCR1 CXCR2 CXCR4 CYBRD1 CYP1B1 CYP20A1 CYP26B1 CYP27A1 CYP27C1 CYRIA CYS1 CYTIP D2HGDH DAPL1 DARS1 DAW1 DBI DCAF17 DCTN1 DDX1 DDX18 DEMA1 DES DGKD DGUOK DHRS9 DHX57 DIS3L2 DLX1 DLX2 DNAAF10 DNAH6 DNAH7 DNAJB2 DNAJC10 DNAJC27 DNAJC5G DNER DNMT3A DNPEP DOCK10 DOK1 DPP10 DPP4 DPY30 DPYSL5 DQX1 DRC1 DRC11 DTNB DTYMK DUSP11 DUSP19 DUSP2 DUSP28 DYNC1I2 DYNC2LI1 DYSF DYTN E2F6 ECEL1 ECRG4 EDAR EEF1B2 EFEMP1 EFHD1 EFR3B EGR4 EHBP1 EHD3 EIF2AK2 EIF2AK3 EIF2B4 EIF4E2 EIF5B EIPR1 ELMOD3 EMILIN1 EML4 EML6 EMX1 EN1 EPAS1 EPB41L5 EPC2 EPCAM EPHA4 ERBB4 ERCC3 ERLEC1 ERMN ESPNL ETAA1 EVA1A EVX2 EXOC6B FABP1 FAHD2A FAHD2B FAM110C FAM117B FAM124B FAM161A FAM168B FAM171B FAM178B FAM228A FANCL FAP FARP2 FARSB FASTKD1 FASTKD2 FBLN7 FBXO11 FBXO36 FBXO41 FBXO48 FER1L5 FEV FEZ2 FHL2 FIGLA FIGN FKBP1B FKBP7 FLACC1 FMNL2 FN1 FNDC4 FOSL2 FOXD4L1 FOXI3 FOXN2 FRZB FSHR FSIP2 FTCDNL1 FZD5 FZD7 G6PC2 GAD1 GAL3ST2 GALM GALNT13 GALNT14 GALNT3 GALNT5 GAREM2 GBX2 GCA GCC2 GCFC2 GCG GCKR GDF7 GEMIN6 GEN1 GFPT1 GGCX GIGYF2 GKN1 GKN2 GLB1L GLI2 GLS GMCL1 GMPPA GNLY GORASP2 GPAT2 GPATCH11 GPBAR1 GPC1 GPD2 GPN1 GPR148 GPR155 GPR17 GPR35 GPR39 GPR45 GPR55 GPR75 GPR75-ASB3 GRB14 GREB1 GRHL1 GTF2A1L GTF3C2 GTF3C3 GULP1 GYPC HAAO HADHA HADHB HAT1 HDAC4 HDLBP HEATR5B HECW2 HES6 HIBCH HJURP HK2 HNMT HNRNPA3 HNRNPLL HOXD1 HOXD10 HOXD11 HOXD12 HOXD13 HOXD3 HOXD4 HOXD8 HOXD9 HPCAL1 HS1BP3 HS6ST1 HSPD1 HSPE1 HSPE1-MOB4 HTR2B HTRA2 HYCC2 IAH1 ICA1L ICOS ID2 IDH1 IFIH1 IFT172 IFT54 IFT70A IGFBP2 IGFBP5 IHH IKZF2 IL18R1 IL18RAP IL1A IL1B IL1R1 IL1R2 IL1RN IL33R IL36A IL36B IL36G IL36R IL36RN IL37 IL38 ILKAP IMMT IMP4 ING5 INHA INHBB INO80B INO80D INPP1 INPP4A INPP5D INSIG2 IRS1 ITGA4 ITGA6 ITGAV ITGB1BP1 ITGB6 ITM2C ITPRID2 ITPRIPL1 ITSN2 IWS1 KANSL1L KANSL3 KCMF1 KCNE4 KCNF1 KCNG3 KCNH7 KCNIP3 KCNJ13 KCNJ3 KCNK12 KCNK3 KCNS3 KCTD18 KDM3A KHK KIDINS220 KIF1A KIF3C KIF5C KLF11 KLF7 KLHL23 KLHL29 KLHL30 KLHL41 KRCC1 KRTCAP3 KYNU LANCL1 LAPTM4A LBH LBX2 LCLAT1 LCT LDAH LGALSL LHCGR LIMS1 LIMS2 LIMS3 LIPT1 LMAN2L LNPK LONRF2 LOXL3 LPIN1 LRATD1 LRP1B LRP2 LRPPRC LRRFIP1 LRRTM1 LRRTM4 LTBP1 LY75 LY75-CD302 LYG1 LYG2 LYPD1 LYPD6 LYPD6B M1AP MAB21L4 MAL MALL MAP2 MAP3K19 MAP3K2 MAP3K20 MAP4K3 MAP4K4 MAPRE3 MARCO MARS2 MAT2A MATN3 MBD5 MBOAT2 MCEE MCFD2 MCM6 MDH1 MDH1B MEIS1 MEMO1 MERTK METAP1D METTL21A METTL5 METTL8 MFF MFSD2B MFSD6 MGAT4A MGAT5 MITD1 MLPH MMADHC MOB1A MOB4 MOGAT1 MOGS MORN2 MPHOSPH10 MPP4 MPV17 MREG MRPL19 MRPL30 MRPL33 MRPL35 MRPL44 MRPL53 MRPS5 MRPS9 MSGN1 MSH2 MSH6 MSTN MTA3 MTERF4 MTHFD2 MTIF2 MTLN MTX2 MXD1 MYCN MYL1 MYO1B MYO3B MYO7B MYT1L MZT2A MZT2B NAB1 NABP1 NAGK NAT8 NBAS NBEAL1 NCAPH NCK2 NCKAP1 NCKAP5 NCOA1 NDUFA10 NDUFAF7 NDUFB3 NDUFS1 NEB NEMP2 NEU2 NEU4 NEURL3 NEUROD1 NFE2L2 NFU1 NGEF NHEJ1 NIF3L1 NIFK NLRC4 NMI NMS NMUR1 NOL10 NOP58 NOSTRIN NOTO NPAS2 NPHP1 NPPC NR4A2 NRBP1 NRP2 NRXN1 NT5C1B NT5C1B-RDH14 NTSR2 NUCLEOLIN NUP35 NXPH2 NYAP2 OBSL1 ODC1 OLA1 OR6B2 OR6B3 ORC2 ORC4 ORMDL1 OSBPL6 OSGEPL1 OSR1 OST4 OTOF OTOS OTX1 OXER1 PAIP2B PAPOLG PARD3B PASK PAX3 PAX8 PCARE PCBP1 PCGF1 PCYOX1 PDCD1 PDCL3 PDE11A PDE1A PDE6D PDIA6 PDK1 PECR PELI1 PER2 PEX13 PFN4 PGAP1 PHOSPHO2 PHOSPHO2-KLHL23 PID1 PIGF PIKFYVE PJVK PKDCC PKP4 PLA2R1 PLB1 PLCD4 PLCL1 PLEK PLEKHA3 PLEKHB2 PLEKHH2 PLEKHM3 PLGLB1 PLGLB2 PMS1 PNKD PNO1 PNPT1 POLE4 POLR1A POLR1B POLR2D POMC POTEE POTEF POU3F3 PPIG PPIL3 PPM1B PPM1G PPP1CB PPP1R1C PPP1R21 PPP1R7 PPP3R1 PPP4R3B PRADC1 PREB PREPL PRKAG3 PRKCE PRKD3 PRKRA PRLH PROC PROKR1 PROM2 PRPF40A PRR21 PRR30 PRSS56 PSD4 PSMD1 PSMD14 PSME4 PTCD3 PTH2R PTMA PTPN18 PTPN4 PTPRN PTRHD1 PUM2 PUS10 PXDN QPCT QTMAN R3HDM1 RAB10 RAB11FIP5 RAB17 RAB1A RAB3GAP1 RAB6C RAB6D RABL2A RAD51AP2 RALB RAMP1 RANBP2 RAPGEF4 RAPH1 RASGRP3 RBKS RBM43 RBM44 RBM45 RBMS1 RDH14 REEP1 REG1A REG1B REG3A REG3G REL RESP18 RETREG2 RETSAT REV1 RFTN2 RFX8 RGPD1 RGPD2 RGPD3 RGPD4 RGPD5 RGPD6 RGPD8 RHBDD1 RHOB RHOQ RIF1 RMDN2 RMND5A RNASEH1 RND3 RNF103 RNF103-CHMP3 RNF144A RNF149 RNF181 RNF25 RNPEPL1 ROCK2 RPE RPIA RPL31 RPL37A RPRM RPS27A RPS7 RRM2 RSAD2 RTKN RTN4 RUFY4 SAG SANBR SAP130 SATB2 SCG2 SCLY SCN1A SCN2A SCN3A SCN7A SCN9A SCRN3 SCTR SDC1 SELENOI SEMA4C SEMA4F SEPTIN10 SERPINE2 SERTAD2 SESTD1 SF3B1 SF3B6 SFT2D3 SFTPB SFXN5 SGO2 SGPP2 SH2D6 SH3BP4 SH3RF3 SH3YL1 SIX2 SIX3 SLC11A1 SLC16A14 SLC19A3 SLC1A4 SLC20A1 SLC23A3 SLC25A12 SLC30A3 SLC30A6 SLC35F5 SLC35F6 SLC38A11 SLC39A10 SLC3A1 SLC40A1 SLC4A10 SLC4A1AP SLC4A3 SLC4A5 SLC5A6 SLC5A7 SLC66A3 SLC67A2 SLC8A1 SLC9A2 SLC9A4 SMARCAL1 SMC6 SMPD4 SMYD1 SMYD5 SNED1 SNORC SNRNP200 SNRNP27 SNRPG SNTG2 SNX17 SOCS5 SOS1 SOWAHC SOX11 SP100 SP110 SP140 SP140L SP3 SP5 SP9 SPAG16 SPAST SPATA3 SPATA31H1 SPATS2L SPC25 SPDYA SPEG SPHKAP SPMIP9 SPOPL SPP2 SPR SPRED2 SPTBN1 SRBD1 SRD5A2 SRSF7 SSB ST3GAL5 ST6GAL2 STAM2 STAMBP STARD7 STAT1 STAT4 STEAP3 STK11IP STK16 STK17B STK25 STK36 STK39 STON1 STON1-GTF2A1L STPG4 STRADB STRN SUCLG1 SULT1C2 SULT1C3 SULT1C4 SULT6B1 SUMO1 SUPT7L TACR1 TAF1B TANC1 TANK TBC1D8 TBR1 TCF23 TCF7L1 TEKT4 TET3 TEX261 TEX44 TFCP2L1 TFPI TGFA TGFBRAP1 TGOLN2 THADA THAP4 THNSL2 THSD7B THUMPD2 TIA1 TIGD1 TIMCC TLK1 TLX2 TM4SF20 TMBIM1 TMEFF2 TMEM127 TMEM131 TMEM150A TMEM163 TMEM169 TMEM17 TMEM177 TMEM178A TMEM18 TMEM182 TMEM185B TMEM198 TMEM214 TMEM237 TMEM37 TMEM87B TMSB10 TNFAIP6 TNP1 TNS1 TOGARAM2 TP53I3 TPO TPRKB TRABD2A TRAK2 TRAPPC12 TRIB2 TRIM43 TRIM43B TRIM54 TRIP12 TRMT61B TRPM8 TSGA10 TSLIG2 TSLIG3A TSN TSPYL6 TTC21B TTC27 TTC31 TTC32 TTC7A TTL TTLL4 TTN TUBA3D TUBA3E TUBA4A TUBA4B TWIST2 TXNDC9 TYW5 UBE2E3 UBE2F UBR3 UBXN2A UBXN4 UCN UGGT1 UGP2 UGT1A1 UGT1A10 UGT1A3 UGT1A4 UGT1A5 UGT1A6 UGT1A7 UGT1A8 UGT1A9 UNC50 UNC80 UPP2 USP34 USP37 USP39 USP40 UXS1 VAMP5 VAMP8 VAX2 VIL1 VIT VMA22 VPS54 VRK2 VSNL1 VWA3B VWC2L WBP1 WDCP WDFY1 WDPCP WDR12 WDR33 WDR35 WDR43 WDR54 WDR75 WDSUB1 WIPF1 WNT10A WNT6 XDH XIRP2 XPO1 XRCC5 YIPF4 YPEL5 YWHAQ ZAP70 ZC3H15 ZC3H6 ZC3H8 ZDBF2 ZEB2 ZFAND2B ZFP36L2 ZNF142 ZNF2 ZNF385B ZNF512 ZNF513 ZNF514 ZNF638 ZNF804A ZNG1B ZRANB3 ZSWIM2
